Gene lists read by software from the paper's tables and supplementary files (Rummagene). Names were converted to human gene symbols, whatever the organism studied; row order is not kept.

Genes (39): TEDC1, DCAF4L1, USP12, LCE1D, SLITRK3, IL15RA, SLC25A27, IL7R, GCAT, KLC3, CARD9, NUDT2, CCL25, CCR5, TNF, GMIP, YPEL5, TCF21, RNASE12, SRP14, ALG2, YLPM1, SLC12A2, KCTD14, QSER1, TMEM121, ARMC7, GRHL2, BCL2L11, ZNF493, HECW2, CLCN3, CHDH, IL7, IL15, RNASE8, ZNF24, TNFSF10, VTA1
Column: pone.0219201.s002.xlsx-S1_Table-Gene_Name; pone.0219201.s003.xlsx-S2_Table-Gene
Caption: **S1 Table**  Detailed estimates of gene-wise associations using CMC and KBAC.The study design is listed in column A and is entitled “StudyDesign” which has one of two values: “Novel Loci” identified by exome sequencing and “Candidate Gene” because the given gene was specified a priori. The gene abbreviation is specified in column B. The chromosome location of the gene is listed in column C. The gene identifier is listed in column D. The gene name is defined in column E. The nucleotide start position for the gene is listed in column F. The nucleotide end position for the gene is listed in column G. The gene transcript identifier is listed in column H. The strand (i.e., “+”, “-“) encoding the gene is listed in column I. The total number of markers (SNPs) included in the CMC-based associated test is listed in column J. The number of markers included in each of the five possible bins for the CMC-based test of association are listed in columns K through O (i.e., CMC Bin0 Count, CMC Bin1 Count, CMC Bin2 Count, CMC Bin3 Count, CMC Bin4 Count). The unadjusted p-value for the omnibus CMC-based test of association for each gene is provided in column P. The unadjusted estimate of association (beta and associated standard error [SE]) for the omnibus CMC-based test of association is listed in column Q. The unadjusted estimate of association (beta and associated standard error [SE]) for the first bin (“0”) is listed in column R. The unadjusted estimate of association (beta and associated standard error [SE]) for the second bin (“1”) is listed in column S. The unadjusted estimate of association (beta and associated standard error [SE]) for the third bin (“2”) is listed in column T. The unadjusted estimate of association (beta and associated standard error [SE]) for the fourth bin (“3”) is listed in column U. The unadjusted estimate of association (beta and associated standard error [SE]) for the fifth bin (“4”) is listed in column V. The Chi-squared value statistic for the likelihood ratio test of the adjusted estimate of association as compared to the unadjusted estimate of association, when adjusting for genomic estimates of race and ethnicity (i.e., principal component 1 [PC1], principal component 2 [PC2]), is listed in column W. The adjusted estimate of association (beta and associated standard error [SE]), when adjusting for genomic estimates of race and ethnicity (i.e., principal component 1 [PC1], principal component 2 [PC2]) and age, for the omnibus CMC-based test of association is listed in column X. The adjusted estimate of association (beta and associated standard error [SE]) is listed in column Y. The adjusted estimate of association (beta and associated standard error [SE]) for PC1 is listed in column Z. The adjusted estimate of association (beta and associated standard error [SE]) for PC2 is listed in column AA. The adjusted estimate of association (beta and associated standard error [SE]) for age is listed in column AB. The adjusted estimate of  [...]

Genes (8): ZNF619, TNF, ZER1, SLC45A3, SPIN4, TNFSF10, IL15RA, TNFSF4
Column: pone.0219201.s002.xlsx-S1_Table-Unnamed_108

Paper: PMC6695188
